Source: Rummagene, which extracts columns of genes from supplementary tables. Genes are given as human symbols even where the study used another organism, and not in the table's order.

Genes (7): CYP17A1, CYP19A1, CYP1A2, CYP2C19, CYP2C9, CYP2D6, CYP3A4
Column: 12672_2024_Article_1711.nxml-Table_1-CYP_inhibitor

Paper: PMC11662097
